Source: Rummagene, which extracts columns of genes from supplementary tables. Genes are given as human symbols even where the study used another organism, and not in the table's order.

Genes (619): BHLHE23, MSX1, ZSCAN5A, TFAP2E, SOX7, ZBTB26, SOX15, MYBL2, RORC, NKX2-8, EGR4, RORB, HNF1A, PTF1A, SIX6, FOXO1, BHLHE22, TFAP2A, HOXA4, RXRG, NR2C2, GSC2, HOXB3, NFIB, CREB1, CEBPB, EGR1, DMRT1, ATF7, NR2E1, TEAD4, DLX6, TBX18, HES2, ZBTB12, SOX9, FOXG1, PHOX2B, FOXR2, FOXP1, NR4A2, SKOR1, BARHL2, FOXA2, GCM1, HOXD12, SOX12, NFATC1, IRF2, CDX1, SP4, ZSCAN23, HSF4, ESR1, EGR3, HOXA7, VAX1, MAX, HOXC10, ALX4, ETS2, KLF5, ZNF410, NKX3-2, VPS72, NFATC2, ZNF444, FOXA1, CEBPG, TFEB, NFKB1, ZKSCAN3, FOXJ3, BARHL1, ZNF454, SP3, NOTO, NR1D2, ISL1, NKX6-3, ZNF75A, ZNF787, CLOCK, HOXD10, SOX2, SOX5, TFCP2, KLF4, MBNL2, GATA2, UBP1, FOXL1, ETV5, CEBPA, SNAI1, ELK3, ZBTB33, HOXB7, NKX6-1, KLF3, ZNF274, RAX, PRDM4, ELK1, SPDEF, HOXD8, OTX2, ZNF771, PAX3, DLX2, ZNF597, NKX3-1, BSX, DBP, ETV7, FOXD2, AR, PAX1, POU3F2, HOXD13, RFX4, ZFP14, ID4, NKX2-3, VENTX, BARX1, ZNF343, KLF14, FOSB, NHLH1, ISX, TCF4, MSC, MEOX2, TBX19, PHOX2A, BMAL1, ZNF12, SOX14, OVOL2, TEAD1, ZNF684, ELF3, MAFA, PAX7, DMRTC2, ZNF396, TGIF2LX, NEUROD1, HAND2, LMX1B, ZNF713, ARHGEF15, ELF4, CDX4, CUX2, HIC2, SIX2, SOX6, TLX3, ETV3, ZNF276, ZNF250, ZBTB22, ZNF384, CREB3L4, RFX3, CDX2, RFX2, DMRTA1, SHOX2, NKX2-5, LHX2, ETS1, DLX5, KLF6, SP8, LEF1, LHX5, ZBTB18, ESRRA, ELK4, CREB3L1, LIN28B, MEF2C, PAX2, ARX, SRF, ATF3, ZNF296, KLF16, POU1F1, SCRT1, JUN, TEAD3, ZNF449, LHX9, E2F7, SPIC, HOXB4, ZNF501, DUXA, KLF15, HOXC12, SOX3, RUNX3, ELF5, HOXC8, MAFK, BBX, POU2F1, HOXB2, GSX2, EMX1, HOXB8, ZFP1, DMRT3, LHX1, GBX1, TBX15, DOC2A, ARNT2, HMX2, HSF1, VDR, DMBX1, MYF6, ZBTB43, KLF10, ZSCAN1, TCF7L1, ZNF580, MESP1, MESP2, HOXB13, LHX8, DLX1, PRRX1, HES5, DLX4, MNT, HOXA11, CRX, IRX5, ZFP42, LBX2, KLF12, ZFP41, PROP1, BCL6B, MEF2A, EVX2, YY1, POU2F2, SOX10, GATA3, MYBL1, TBX20, SKOR2, ZNF177, FOSL1, NR5A1, HES7, HOXB5, CEBPD, IRX3, MSGN1, HES1, MEIS3, TCF12, ALX3, GATA5, PROX1, MEF2B, HOXD4, NFE2L1, MGA, TGIF2, NR2F6, PAX6, BHLHA15, NKX6-2, TBXT, SHOX, XBP1, JDP2, ZNF740, NFE2, RXRA, DRGX, TGIF2LY, GLI3, SNAI3, CPSF4, ZBTB14, HMBOX1, HOXD3, NR5A2, SIX1, ZIC4, ZNF140, ZNF281, FOXP3, GATA6, MEIS2, FERD3L, FOXE1, NRF1, ZNF777, KLF11, SLC7A1, HOXD1, PAX8, HMX1, PRDM1, SP9, RORA, HSFY2, ELF2, RARB, ZNF704, ZSCAN9, SMAD3, POU3F4, ZIC1, ONECUT3, BATF3, GLIS1, TBX1, SNAI2, ZNF415, BCL6, MSX2, TP53, IRF4, PAX4, SOX8, NR6A1, ZNF345, NFKB2, ATF6, IRF3, PAX5, CREB3, SOHLH2, ZBTB37, IRF9, PRRX2, CTCF, EN1, OLIG2, GMEB1, JUNB, ERG, FLI1, HOXC11, FOXO4, USF2, POU4F1, OTX1, TBX21, ATOH1, ZNF232, HOXC13, ZBTB7A, GLI2, TBX5, TCF21, ZBTB2, YBX1, ISL2, POU4F2, XPA, BCL11B, VSX1, MIXL1, SPI1, SP1, HLF, TCF7, HOMEZ, TLX2, ZNF385D, CUX1, MEIS1, HNF4A, GFI1B, FOXB1, ZBTB49, ZSCAN16, MTF1, HESX1, USF1, FOXC2, ATF2, POU5F1, KLF2, HOXA9, PKNOX1, FOXD3, OSR1, TFEC, FOXL2, NFIX, BATF, HOXD11, NR1I3, OLIG1, RHOXF2, MEF2D, FOXC1, FOXO3, E2F8, RFX7, ONECUT1, MAF, PITX3, DPF1, ZSCAN31, TFAP4, ESRRB, ETV2, ZIC5, NR1I2, EOMES, NR1D1, FOXO6, HOXA2, HOXA5, MLXIPL, ETV4, MEOX1, POU6F2, GMEB2, MLX, POU2F3, GBX2, ZNF174, ZNF282, FOXJ2, ONECUT2, PITX1, RNF31, ZSCAN4, GRHL1, ZBTB45, ZNF32, CREB5, HOXA1, MAFG, NR3C2, ESRRG, ATF4, CREM, FOXQ1, POU3F3, NFIL3, POU3F1, ZNF682, PDX1, OLIG3, IRF7, DMRTA2, ZNF660, SOX17, TFAP2B, MAFF, GABPA, RARG, DLX3, VSX2, NEUROG1, HSF2, NRL, ALX1, YY2, LHX4, SPIB, RUNX2, FOXK1, TFCP2L1, ZNF524, HOXA6, LHX6, IRX1, MAFB, HMX3, NHLH2, HOXB1, HIC1, RAX2, HINFP, NR2F1, CEBPE, ZNF821, SIX3, MYOG, NFIA, TGIF1, FOXI1, SREBF2, GSC, EMX2, HOXA10, CENPB, SCRT2, ZNF23, TBX4, TBX3, ZNF784, E2F3, HOXA13, ZBTB7B, TBX6, RFX5, UNCX, BHLHE40, IRF5, PKNOX2, THRA, FOXN2, NFIC, NR3C1, RARA, GLIS2, SOX4, PITX2, VAX2, JUND, E2F2, RXRB, FIGLA, ZNF76, TP63, GSX1, HEY1, E2F1, TBR1, E2F4, HOXC4, NPAS2, ATF6B, ZBTB7C, BACH2, GATA4, POU4F3, ASCL1, PPARD, ETV1, RFX1, PBX1, SREBF1, SOX21, EN2, FOS, TFAP2C, SIX4, ZBTB20, THRB, LMX1A, SMAD5, GFI1, IRX2, HES6, TBX2, DPRX, ZBED1, NEUROG2, GATA1, ZFP82, FOXA3, TFE3, EGR2, HOXC9, POU6F1, ELF1, BARX2, ZNF263, EBF1, HSF5, EVX1, MYOD1, FOXP2, HOXD9, BHLHE41, CPEB1, NFATC3, IRF6, HNF1B, FEV, HOXB9, ZIC3, MNX1, NEUROD2, HEY2, ASCL2, ZNF143, SRY, SOX30, TCF3, ESX1, OSR2, TEAD2, NR2C1, NFAT5, ZBTB32, PAX9, NFATC4, NR4A1, OVOL1, GCM2, SOX18, KLF13, ARGFX, RHOXF1, TEF, IRF8, ETV6, ATOH7
Column: 41587_2022_1307_MOESM3_ESM.xlsx-Table_S1_-_Training_database-Gene_Symbol
Caption: Our initial objective was to analyze thousands of published SELEX datasets7,8,**1**  Training Database, HPLC Validation, SELEX Experiments, ChIP+DNA+DNAse GLM and EMSA Validation

Paper: PMC9546773
